Gene lists read by software from the paper's tables and supplementary files (Rummagene). Names were converted to human gene symbols, whatever the organism studied; row order is not kept.

Genes (16): ANXA1 ANXA10 ANXA13 ANXA2 ANXA3 ANXA5 ANXA6 ANXA7 CAPG CRIP1 EPHA2 GKN1 HSPA1A HSPD1 HSPH1 S100A2
Column: GHFBB-12-S1.nxml--Protein
Caption: role in progress of GC (24). The summary of findings is tabulated in the **table 1**  The discussed proteins which were involved in gastric cancer are presentedHSP27HSP60HSP70HSP90HSP105ENOAGKN1ANXA1ANXA2ANXA3ANXA5ANXA6ANXA7ANXA10ANXA13GLA1GLA2GLA3GLA4S100A2ProhibitinsEPHA2CALDCAPGCRIP1

Paper: PMC7011056
